Paper: PMC12363235
Source: Rummagene, which extracts columns of genes from supplementary tables. Genes are given as human symbols even where the study used another organism, and not in the table's order.

Column: msystems.00570-25-s0001.docx-3-Root_functional_traits
Genes (6): BLOC1S3 CACNA1A RCN1 REN RGN SRL
